Gene lists read by software from the paper's tables and supplementary files (Rummagene). Names were converted to human gene symbols, whatever the organism studied; row order is not kept.

Genes (9): CCR8, CCL17, CCL3, CCL5, CCL22, CCR4, CCL2, CCL1, CCL8
Column: 13287_2020_Article_1768.nxml--Gene
Caption: the 2−ΔΔCt method. The sequences of forward and reverse primers are shown in Table **1**  The sequences of forward and reverse primersCol1α1Col1α2Col3α1CCL1CCL2CCL3CCL5CCL8CCL17CCL22CCR4CCR8β-Actin

Paper: PMC7318460
